Gene lists read by software from the paper's tables and supplementary files (Rummagene). Names were converted to human gene symbols, whatever the organism studied; row order is not kept.

Genes (7): AGO2 BDNF CAMK2A CREB1 DICER1 HDAC4 MEF2C
Column: v1.xml-Table_1-Protein

Paper: PMC2935903
